Paper: PMC8871294
Gene lists read by software from the paper's tables and supplementary files (Rummagene). Names were converted to human gene symbols, whatever the organism studied; row order is not kept.

Column: diagnostics-12-00326.nxml--Antibody
Caption: [15,16,17,18,19,20,21,22,23,24,25,26]. After antigen retrieval, the slices were incubated with the primary antibodies listed in **Table 1**  Antibodies usedPAX8WT1GATA3TTF1PAX2CD10ERPRp53p16PTENMLH1PMS2MSH2MSH6
Genes (11): GATA3 MLH1 MME MSH2 MSH6 PAX2 PAX8 PMS2 PTEN TTF1 WT1
